Source: Rummagene, which extracts columns of genes from supplementary tables. Genes are given as human symbols even where the study used another organism, and not in the table's order.

Genes (22): ACAA2, ATP1A1, ATP1B1, BSG, CKB, CTNNA1, CTNNB1, CTNND1, CTSD, FABP1, GNS, GRN, H1-5, HSPB1, MIF, PDXK, PSMD2, S100A11, SEC22B, SMARCE1, USP5, YWHAE
Column: main.nxml-Table_1-Gene_symbol

Genes (29): AP1G1, ARPC5, C1QBP, CPSF3, CPSF4, CUL4A, DCPS, DDOST, DNAJC10, DNAJC2, HEATR1, LGMN, LRRC1, MFAP1, MYDGF, NOC4L, NUP85, POLR2L, PPP2R5B, PRELP, PSMB4, PSMD5, RRM2, SEC13, TOMM40, TUBB6, UBE2L3, UCHL3, USP39
Column: main.nxml-Table_3-Gene_symbol

Genes (11): ARF1, NUP93, PHF5A, PRPF4, PSMD9, SEC13, SEC31A, SPTA1, SRSF5, TPD52, UGGT1
Column: main.nxml-Table_4-Gene_symbol

Genes (1299): AARS1, ABHD11, ABLIM1, ACAA1, ACAA2, ACAD9, ACADM, ACADVL, ACAT1, ACAT2, ACBD5, ACIN1, ACLY, ACO2, ACOT13, ACOT7, ACOX2, ACP1, ACSF2, ACSL1, ACSL5, ACTB, ACTBL2, ACTG1, ACTN4, ACTR2, ACTR3, ADAM10, ADAM9, ADAR, ADD1, ADD3, ADIRF, ADNP, ADRM1, ADSS2, AFG3L2, AGFG1, AGL, AGMAT, AGPS, AGR2, AHCY, AHNAK, AHSG, AIFM1, AIMP1, AIMP2, AIP, AK1, AK2, AK3, AK4, AKR1A1, AKR1D1, ALCAM, ALDH16A1, ALDH18A1, ALDH1A2, ALDH1B1, ALDH2, ALDH4A1, ALDH5A1, ALDH6A1, ALDH9A1, ALDOA, ALDOC, ALX3, ALYREF, AMACR, AMOT, ANP32A, ANP32B, ANXA1, ANXA11, ANXA4, ANXA5, AP2M1, APEH, APEX1, APRT, ARFGEF1, ARFIP1, ARG1, ARG2, ARHGDIA, ARHGEF16, ARID3B, ARPC1B, ARPC5, ARPC5L, ASPH, ASPM, ASS1, ATAD3A, ATIC, ATOX1, ATP1A1, ATP1B1, ATP2A2, ATP5F1A, ATP5F1B, ATP5F1C, ATP5ME, ATP5MG, ATP5PB, ATP5PD, ATP5PO, ATP6V1E1, ATP6V1G1, ATP6V1H, ATXN2, ATXN2L, AUP1, BAG2, BAZ1A, BCAP31, BCKDHA, BCL10, BCLAF1, BLTP3A, BLVRB, BMP4, BMS1, BSG, BTF3, BZW1, C11orf98, C8orf33, CA9, CACYBP, CAD, CALR, CAND1, CANX, CAP1, CAPN5, CAPRIN1, CAPZA1, CAPZA2, CAPZB, CARHSP1, CARM1, CASK, CAST, CAT, CBR1, CBX3, CBX5, CC2D1A, CCAR2, CCDC124, CCDC74B, CCNC, CCT2, CCT3, CCT4, CCT5, CCT6A, CCT7, CCT8, CD151, CD2AP, CD2BP2, CD44, CD59, CD9, CD93, CDC37, CDC40, CDC42, CDH17, CDKN2AIP, CDO1, CDV3, CEACAM5, CENPV, CEP350, CFL1, CHCHD3, CHCHD5, CHDH, CHID1, CHMP4B, CHORDC1, CHTOP, CIAPIN1, CIRBP, CKAP4, CKB, CLDN3, CLIC1, CLINT1, CLN6, CLTA, CLTC, CLUH, CMAS, CMC1, CMPK1, CNBP, CNDP2, CNN2, CNOT12, CNPY2, COA4, COASY, COLGALT1, COMT, COPA, COPB1, COPG1, COPS3, COPS8, COPZ1, CORO1B, CORO1C, COX4I1, COX5A, COX5B, COX6A1, COX6B1, CPNE1, CPOX, CPPED1, CPSF2, CPSF6, CPSF7, CPT1A, CPT2, CRIP1, CRYZ, CS, CSE1L, CSNK1D, CSRP1, CSTF2, CTBP1, CTBP2, CTNNA1, CTNNB1, CTNND1, CTPS1, CTPS2, CTR9, CTSD, CTSL, CTSZ, CTTN, CYB5R3, CYC1, CYCS, DAZAP1, DBI, DBN1, DBNL, DCAF13, DCK, DCTN2, DCTN4, DDAH1, DDB1, DDOST, DDX1, DDX17, DDX18, DDX21, DDX23, DDX39A, DDX39B, DDX46, DDX47, DDX5, DDX52, DDX54, DECR1, DEK, DGLUCY, DHX15, DHX30, DHX9, DIABLO, DIP2B, DIS3, DKC1, DLAT, DLD, DLST, DNAAF5, DNAJA1, DNAJA2, DNAJA3, DNAJB1, DNAJB6, DNAJC11, DNAJC2, DNASE2, DNMT1, DNPEP, DNPH1, DNTTIP2, DPCD, DPEP1, DPEP3, DPP3, DPYSL2, DRG1, DSC2, DSG2, DSP, DSTN, DYNC1H1, DYNC1I2, DYNC1LI2, EBNA1BP2, ECH1, ECHS1, EDC4, EDF1, EEA1, EEF1A2, EEF1B2, EEF1D, EEF1G, EEF2, EEFSEC, EFTUD2, EHD4, EHMT2, EIF2A, EIF2S1, EIF2S2, EIF3A, EIF3B, EIF3D, EIF3E, EIF3F, EIF3I, EIF3M, EIF4A3, EIF4B, EIF4EBP1, EIF4G1, EIF4G2, EIF4H, EIF5, EIF6, ELAVL1, ELF1, ELOVL1, EMD, EML4, ENO1, ENO2, EPB41L2, EPCAM, EPHA2, EPHB2, EPPK1, EPRS1, EPS8L3, ERH, ERO1A, ERP29, ERP44, ESYT1, ESYT2, ETF1, ETFA, ETFB, ETFDH, ETHE1, EWSR1, EXOSC3, EZR, FABP1, FABP5, FAM120A, FARSA, FARSB, FASN, FAU, FBL, FBLIM1, FCGBP, FDFT1, FDPS, FH, FHL2, FIP1L1, FKBP3, FKBP4, FKBP8, FLNA, FLNB, FLNC, FLOT1, FN3K, FNBP1L, FNTA, FTL, FTSJ3, FUBP1, FUBP3, FUS, FXYD3, G3BP1, GADD45GIP1, GALE, GAN, GANAB, GAPDH, GAR1, GART, GATAD2A, GATD3, GCDH, GCLC, GDF15, GDI2, GEMIN5, GFPT1, GFUS, GIGYF2, GLB1, GLOD4, GMFB, GMPS, GNB1, GNG12, GNG5, GNS, GOT1, GOT2, GPA33, GPD2, GPHN, GPI, GPS1, GRB2, GRHPR, GRN, GRPEL1, GRSF1, GSR, GSTK1, GSTO1, GSTP1, GTF2F1, GTF2I, H1-0, H1-10, H1-2, H1-3, H1-5, H2BC11, H3-7, H3C1, H3C15, H4C1, HACL2, HADHA, HARS1, HCFC1, HDDC2, HDGF, HDGFL2, HDLBP, HEATR1, HEXB, HGS, HIBADH, HIGD1A, HINT1, HINT2, HK2, HMGA1, HMGA2, HMGB2, HMGB3, HMGCS2, HMOX2, HNRNPA0, HNRNPA1, HNRNPA3, HNRNPAB, HNRNPC, HNRNPD, HNRNPDL, HNRNPF, HNRNPH1, HNRNPH3, HNRNPK, HNRNPL, HNRNPM, HNRNPR, HNRNPU, HNRNPUL1, HOOK1, HP1BP3, HSD17B10, HSD17B4, HSDL2, HSP90AA1, HSP90AB1, HSP90B1, HSPA2, HSPA4, HSPA4L, HSPA5, HSPA8, HSPA9, HSPB1, HSPD1, HSPH1, HUWE1, HYOU1, IARS1, IARS2, IDH1, IDH2, IDH3A, IDH3G, IFT46, IGF2BP2, IGF2BP3, IGF2R, IK, ILF2, ILF3, ILKAP, IMMT, IMPDH2, INF2, INPP5D, IPO4, IQGAP1, ITGA2, ITGA6, ITGB1, ITGB4, ITPR3, IVD, JPT1, JUP, KCNN1, KDM2A, KHDRBS1, KHSRP, KIF5B, KPNA2, KPNB1, KRT18, KRT19, KRT5, KRT73, KRT75, KRT79, KRT8, KTN1, LAD1, LAMP1, LAMTOR1, LAP3, LARP1, LARS1, LASP1, LDHA, LDHB, LEO1, LETM1, LGALS1, LGALS3, LGALS3BP, LGALS4, LGALS8, LIG1, LIMA1, LLPH, LMNA, LMNB1, LMNB2, LMO7, LONP1, LONP2, LRPPRC, LRRC47, LRRC59, LRRFIP1, LRRFIP2, LSG1, LSM12, LSM3, LSM5, LSR, LUC7L2, LYAR, MACROD1, MACROH2A1, MACROH2A2, MAD1L1, MANF, MAP4, MAP7, MAPRE1, MARCKSL1, MARK2, MAT2A, MAT2B, MATR3, MCCC1, MCCC2, MCM2, MCM3, MCM6, MCM7, MCRIP2, MDH1, MDH2, ME1, ME2, METAP1, METTL1, MIA3, MICALL2, MIF, MISP, MIX23, MLEC, MMAB, MMUT, MPPE1, MRPL11, MRPL15, MRPL17, MRPL19, MRPL2, MRPL23, MRPL33, MRPL38, MRPL39, MRPL4, MRPL41, MRPL43, MRPL45, MRPL46, MRPL47, MRPL50, MRPL53, MRPL58, MRPS11, MRPS18B, MRPS22, MRPS23, MRPS7, MRPS9, MSH2, MSTN, MT-ATP8, MTA2, MTAP, MTCH2, MTDH, MTHFD1, MTHFD1L, MTREX, MUC13, MUC2, MUC5AC, MUC5B, MUC6, MVP, MYCN, MYH14, MYH9, MYL6, MYO1C, MYO1D, NAA10, NACA, NANS, NAP1L1, NAP1L4, NAPRT, NARS1, NASP, NAT10, NAXE, NCEH1, NCLN, NDRG1, NDUFA2, NDUFA5, NDUFA7, NDUFB10, NDUFB4, NDUFB6, NDUFS1, NDUFS5, NDUFS6, NDUFS8, NDUFV1, NDUFV2, NEDD4, NELFA, NFAT5, NFS1, NFXL1, NHERF1, NHP2, NIFK, NIPSNAP1, NMT1, NNT, NOL6, NOL7, NOLC1, NONO, NOP10, NOP2, NOP56, NOP58, NPM1, NPM3, NQO1, NSDHL, NSF, NUCLEOLIN, NUDC, NUDCD2, NUDT21, NUDT5, NUDT8, NUMA1, NUP153, NUP214, NUP62, NUP93, OGDH, OLA1, OSBP, OSBPL2, OXCT1, P4HA1, P4HB, PA2G4, PABPC1, PABPC1L, PABPC4, PABPN1, PAFAH1B3, PAICS, PARK7, PARP1, PAWR, PC, PCBP1, PCCA, PCK2, PCMT1, PCNA, PCNP, PCNT, PCYT2, PDAP1, PDCD4, PDCD5, PDCD6IP, PDE12, PDHA1, PDHB, PDHX, PDIA3, PDIA4, PDIA6, PDLIM1, PDXDC1, PDXK, PEBP1, PELP1, PEPD, PES1, PFAS, PFDN6, PFKL, PFKM, PFKP, PFN1, PFN2, PGD, PGK1, PGM1, PGRMC1, PHAX, PHB1, PHB2, PHF5A, PHF6, PHGDH, PHPT1, PICALM, PIGR, PKM, PKP2, PKP3, PLBD2, PLCD3, PLEC, PLIN3, PLIN4, PLP2, PLS1, PML, PMPCA, PNPO, PNPT1, POLD1, POLDIP2, POLDIP3, POLR1G, POLR2A, POP1, PPA1, PPA2, PPIA, PPIB, PPID, PPIF, PPIG, PPM1G, PPP1CA, PPP1R12A, PPP1R14B, PPP1R1B, PPP2R1A, PPP4R4, PQBP1, PRDX1, PRDX2, PRDX4, PRDX5, PRDX6, PREB, PRKAG2, PRKAR2A, PRKCSH, PRKDC, PRMT5, PROC, PRPF19, PRPF8, PRRC1, PRRC2C, PSAP, PSIP1, PSMA1, PSMA2, PSMA3, PSMA4, PSMA5, PSMA6, PSMB6, PSMB7, PSMC1, PSMC2, PSMC3, PSMC4, PSMC5, PSMC6, PSMD1, PSMD11, PSMD2, PSMD4, PSMD6, PSMD9, PSMF1, PSPC1, PTBP1, PTBP3, PTGES3, PTGFRN, PTMA, PTPN6, PUF60, PUM1, PUS1, PXN, PYCR1, PYGB, PYM1, QPRT, QTRT1, RAB10, RAB13, RAB1A, RAB21, RAB35, RAB5A, RAB5B, RAB5C, RAB6A, RAB7A, RABEP2, RAD21, RAD23B, RALY, RAN, RANBP1, RANBP2, RANGAP1, RAP1A, RAP1B, RARS1, RAVER1, RBM10, RBM14, RBM15, RBM25, RBM3, RBM39, RBM8A, RCC1, RCC2, RCL1, RCN1, RDH11, RDX, RHOG, RNF126, RNH1, RPL10, RPL10A, RPL11, RPL12, RPL13, RPL14, RPL15, RPL18, RPL18A, RPL19, RPL21, RPL22, RPL22L1, RPL23, RPL23A, RPL24, RPL27, RPL27A, RPL28, RPL29, RPL3, RPL30, RPL31, RPL32, RPL34, RPL35, RPL35A, RPL36, RPL37A, RPL38, RPL4, RPL5, RPL6, RPL7, RPL7A, RPL8, RPL9, RPLP1, RPLP2, RPN1, RPRD1A, RPS11, RPS12, RPS13, RPS14, RPS15A, RPS16, RPS17, RPS18, RPS19, RPS2, RPS20, RPS21, RPS23, RPS24, RPS25, RPS27A, RPS28, RPS29, RPS3, RPS3A, RPS4X, RPS5, RPS6, RPS7, RPS8, RPS9, RPSA, RRBP1, RRP1, RRS1, RSL1D1, RTCB, RTN3, RTN4, RUFY1, RUVBL1, RUVBL2, S100A11, S100A14, S100A16, S100P, SAFB, SAFB2, SARNP, SARS2, SART1, SART3, SATB1, SCAMP1, SCAMP2, SCAMP3, SCFD1, SCP2, SCRIB, SCRN1, SDHA, SDHAF2, SDHB, SDSL, SEC13, SEC16A, SEC22B, SEC24B, SEC24C, SEC31A, SEC61B, SEC61G, SELENBP1, SERBP1, SERPINB1, SERPINH1, SF1, SF3A2, SF3A3, SF3B1, SF3B2, SF3B3, SFN, SFPQ, SFXN1, SGIP1, SGTA, SH3BGRL3, SH3TC2, SHMT1, SHMT2, SIN3B, SLC12A2, SLC1A5, SLC25A11, SLC25A3, SLC25A5, SLC25A6, SLC2A1, SLC3A2, SLIRP, SLTM, SMARCE1, SMC1A, SMC2, SMNDC1, SMU1, SND1, SNRNP200, SNRNP40, SNRNP70, SNRPA, SNRPD2, SNRPD3, SNRPE, SNRPF, SNU13, SNW1, SNX2, SNX3, SOD1, SON, SPATS2, SPINT1, SPINT2, SPPL2A, SPR, SPTAN1, SPTBN1, SPTLC1, SQOR, SQSTM1, SRCIN1, SRI, SRM, SRP14, SRP54, SRPRB, SRRM1, SRRM2, SRRT, SRSF1, SRSF11, SRSF2, SRSF3, SRSF6, SRSF9, SSB, SSBP1, STIP1, STMN1, STMN2, STOML2, STRAP, STUB1, STX4, STX7, SUB1, SUCLG1, SUCLG2, SUGT1, SUMF2, SUPT16H, SYNCRIP, TAF15, TAGLN2, TALDO1, TARDBP, TBC1D22A, TBC1D5, TBCB, TBL2, TCEA1, TCEA3, TCERG1, TCF20, TCOF1, TCP1, TECR, TES, TESMIN, TEX15, TEX264, TFAM, TFF1, TFG, TFRC, THEM6, THRAP3, THUMPD1, TIMCC, TIMM13, TIMM44, TIMM8A, TIMM8B, TIMM9, TJP2, TJP3, TKT, TLN1, TMCO1, TMED9, TMEM109, TMEM63A, TMOD3, TMPO, TMSB10, TMX1, TNIK, TNS3, TOGARAM1, TOLLIP, TOMM22, TOMM70, TOP1, TOP2B, TOR1AIP1, TP53BP1, TPD52, TPD52L2, TPI1, TPM1, TPM3, TPP1, TPP2, TPR, TPT1, TRA2A, TRA2B, TRAP1, TRIM25, TRIM28, TRMT112, TSFM, TSHR, TSLIG3A, TSLIG3B, TST, TTLL12, TUBA1B, TUBA4A, TUBB, TUBB1, TUBB4A, TUBB4B, TUBB8, TUFM, TWF1, TXN, TXNDC17, TXNDC5, TXNL1, TXNRD1, U2AF1, U2AF2, U2SURP, UBA1, UBAP2L, UBE2I, UBE2M, UBE2O, UBE2V1, UBQLN1, UBTF, UBXN4, UGDH, UGP2, UHRF1, UPF1, UQCRB, UQCRC1, UQCRC2, UQCRH, USO1, USP10, USP14, USP39, USP5, UTP18, VAMP3, VAMP8, VAPA, VARS1, VASP, VAT1, VBP1, VCL, VCP, VDAC1, VDAC2, VIL1, VIT, VPS28, VPS39, VPS51, VTA1, VWA5B2, WARS1, WBP11, WDR1, WDR36, WDR43, WFS1, WNK1, XIRP2, XPNPEP1, XRCC4, XRCC5, XRCC6, XRN2, YAP1, YARS1, YARS2, YBX1, YBX3, YWHAB, YWHAE, YWHAG, YWHAH, YWHAQ, YWHAZ, ZC3H14, ZC3HAV1, ZDHHC20, ZFR, ZNF207, ZNF280A, ZNF296, ZNF384, ZNF706, ZRANB2, ZSWIM9, ZYX
Column: mmc1.xlsx-proteinGroups-Unnamed_6; mmc1.xlsx-Sheet1-Gene_names

Genes (2238): AARS1, AARS2, AASDH, ABCE1, ABHD10, ABHD11, ABHD14B, ABI1, ABLIM1, ABRAXAS2, ACAA1, ACAA2, ACAD9, ACADM, ACADSB, ACADVL, ACAT1, ACAT2, ACBD3, ACBD5, ACIN1, ACLY, ACO1, ACO2, ACOT13, ACOT7, ACOT9, ACOX1, ACOX2, ACP1, ACP6, ACSF2, ACSL1, ACSL3, ACSL4, ACSL5, ACSM3, ACSS2, ACTB, ACTBL2, ACTG1, ACTL6A, ACTN1, ACTN4, ACTR10, ACTR1A, ACTR1B, ACTR2, ACTR3, ADAM10, ADAR, ADCY5, ADD1, ADD3, ADH5, ADIRF, ADISSP, ADNP, ADPRS, ADRM1, ADSL, ADSS2, AFDN, AFG2B, AFG3L2, AGFG1, AGMAT, AGPAT1, AGPAT5, AGPS, AGR2, AGTRAP, AHCTF1, AHCY, AHNAK, AIFM1, AIMP1, AIMP2, AIP, AK1, AK2, AK3, AK4, AKAP1, AKAP8, AKAP9, AKR1A1, AKR1C3, ALCAM, ALDH16A1, ALDH18A1, ALDH1B1, ALDH2, ALDH3A2, ALDH4A1, ALDH5A1, ALDH6A1, ALDH7A1, ALDH9A1, ALDOA, ALDOC, ALG10, ALG5, ALK, ALKBH5, ALYREF, AMPD2, ANK3, ANKLE2, ANKRD17, ANKS4B, ANP32A, ANP32B, ANP32E, ANXA1, ANXA11, ANXA3, ANXA4, ANXA5, ANXA7, AP1B1, AP1M2, AP1S1, AP1S2, AP2A1, AP2A2, AP2B1, AP2M1, AP3D1, AP3S1, APEH, APEX1, API5, APMAP, APOO, APOOL, APPL1, APRT, ARCN1, ARF5, ARFGAP1, ARFGAP2, ARFIP1, ARHGAP12, ARHGAP8, ARHGDIA, ARHGEF16, ARID1A, ARL6IP5, ARPC1B, ARPC3, ARPC5, ARVCF, ASNS, ASPH, ASPM, ASS1, ASXL3, ATAD3A, ATAD3B, ATIC, ATL3, ATP13A1, ATP1A1, ATP1B1, ATP1B3, ATP2A2, ATP2B1, ATP2C1, ATP5F1A, ATP5F1B, ATP5F1C, ATP5F1D, ATP5ME, ATP5MF, ATP5MG, ATP5MK, ATP5PB, ATP5PD, ATP5PF, ATP5PO, ATP6V1A, ATP6V1B2, ATP6V1E1, ATP6V1F, ATP6V1G1, ATP6V1H, ATRX, ATXN2, ATXN2L, AUP1, AVEN, B2M, BABAM1, BAD, BAG2, BAIAP2L1, BANF1, BAZ1A, BAZ1B, BCAP31, BCAS2, BCAT1, BCKDHA, BCKDHB, BCLAF1, BDH1, BIN1, BIRC3, BLMH, BLVRB, BMS1, BOD1L1, BOP1, BPNT1, BRD4, BSG, BTF3, BUB3, BUD31, BYSL, BZW2, C11orf98, C1QBP, C1orf35, C2orf72, C8orf33, C8orf82, CA2, CA9, CABIN1, CACYBP, CAD, CALD1, CALR, CALU, CAMSAP3, CAND1, CANX, CAP1, CAPN1, CAPN3, CAPN7, CAPNS1, CAPRIN1, CAPZA1, CAPZA2, CAPZB, CARHSP1, CARM1, CARS1, CARS2, CASP3, CASP6, CAST, CAT, CBR1, CBX1, CBX3, CBX5, CBX8, CC2D1A, CCAR1, CCAR2, CCDC12, CCDC124, CCDC22, CCDC47, CCDC50, CCDC51, CCDC6, CCDC83, CCDC86, CCDC93, CCSER1, CCT2, CCT3, CCT4, CCT5, CCT6A, CCT7, CCT8, CD2AP, CD2BP2, CD44, CD46, CD47, CD59, CD81, CD9, CDC37, CDC40, CDC42, CDC42EP5, CDC5L, CDH1, CDH17, CDK5RAP3, CDK9, CDKN2AIP, CDV3, CDX2, CEACAM1, CEACAM5, CEACAM6, CEBPZ, CENPV, CEP192, CEP250, CEPT1, CES2, CFL1, CHCHD3, CHCHD6, CHD4, CHDH, CHERP, CHMP1A, CHMP4B, CHMP5, CHORDC1, CHTOP, CIAPIN1, CIRBP, CISD1, CISD2, CKAP4, CKAP5, CKB, CLASP2, CLCC1, CLDN3, CLIC1, CLINT1, CLIP2, CLPP, CLPX, CLTA, CLTB, CLTC, CLUH, CLUL1, CMAS, CMC1, CMPK1, CMSS1, CNBP, CNDP2, CNN2, CNNM2, CNOT1, CNOT3, CNP, CNPY2, COA3, COA4, COA6, COA7, COIL, COLGALT1, COMT, COPA, COPB1, COPB2, COPE, COPG1, COPS2, COPS3, COPS4, COPS8, COPZ1, COQ8A, COQ9, CORO1A, CORO1B, CORO1C, COTL1, COX4I1, COX5A, COX5B, COX6A1, COX6B1, COXFA4, CPNE1, CPNE3, CPOX, CPSF1, CPSF2, CPSF6, CPSF7, CPT1A, CPT2, CRAT, CREB1, CRIP1, CRYZ, CS, CSDE1, CSE1L, CSNK1A1, CSNK1D, CSNK1E, CSRP1, CSTB, CSTF2, CSTF3, CTH, CTNNA1, CTNNB1, CTNNBL1, CTNND1, CTPS1, CTSB, CTSC, CTSD, CTSH, CTSZ, CTTN, CUL3, CWC15, CXADR, CYB5A, CYB5B, CYB5R3, CYBA, CYBRD1, CYC1, CYCS, CYP2S1, CYP51A1, CYRIB, DAP3, DARS1, DAXX, DAZAP1, DBI, DBNL, DCAF1, DCK, DCP1A, DCPS, DCTN2, DCTPP1, DCXR, DDAH1, DDAH2, DDB1, DDI2, DDOST, DDRGK1, DDT, DDX1, DDX17, DDX18, DDX21, DDX23, DDX24, DDX27, DDX39A, DDX39B, DDX41, DDX42, DDX46, DDX47, DDX49, DDX5, DDX50, DDX51, DDX52, DDX54, DDX56, DDX6, DECR1, DEK, DENR, DES, DFFA, DGLUCY, DHCR24, DHCR7, DHRS4, DHRS7, DHRS7B, DHX15, DHX9, DIABLO, DIAPH1, DIDO1, DIS3, DKC1, DLAT, DLD, DLG1, DLST, DMAP1, DMD, DMXL2, DNAAF5, DNAH8, DNAJA1, DNAJA2, DNAJA3, DNAJB1, DNAJB11, DNAJC11, DNAJC19, DNAJC2, DNAJC3, DNAJC7, DNAJC8, DNAJC9, DNASE2, DNM1L, DNM2, DNMT1, DNPEP, DNPH1, DNTTIP2, DPCD, DPEP1, DPF2, DPM1, DPM3, DPP3, DPY30, DPYSL2, DR1, DRG1, DSC2, DSG2, DSP, DST, DSTN, DTD1, DTYMK, DUT, DYNC1H1, DYNC1I2, DYNC1LI1, DYNC1LI2, DYNLL1, DYNLL2, DYNLRB1, EARS2, EBNA1BP2, EBP, ECH1, ECHDC1, ECHS1, ECI2, EDC4, EDF1, EEA1, EEF1B2, EEF1D, EEF1G, EEF2, EEFSEC, EFHD2, EFTUD2, EGFR, EHD1, EHD4, EIF1, EIF2A, EIF2S1, EIF2S2, EIF3A, EIF3B, EIF3D, EIF3E, EIF3F, EIF3H, EIF3I, EIF3J, EIF3K, EIF3L, EIF3M, EIF4A1, EIF4A3, EIF4B, EIF4E, EIF4EBP1, EIF4G1, EIF4G2, EIF4H, EIF5, EIF5B, EIF6, ELAC2, ELAVL1, ELOC, ELOVL1, ELOVL5, EMC1, EMC4, EMC6, EMD, EML4, ENDOD1, ENO1, ENO2, ENTPD2, ENY2, EPB41, EPB41L2, EPB41L5, EPCAM, EPHA2, EPHA5, EPHB2, EPHB3, EPPK1, EPRS1, EPS15L1, EPS8, EPS8L2, EPS8L3, ERBB2, ERBIN, ERH, ERLIN1, ERLIN2, ERMP1, ERO1A, ERP29, ERP44, ESD, ESYT1, ESYT2, ETF1, ETFA, ETFB, ETFDH, ETHE1, EWSR1, EXOC4, EXOC6, EXOSC1, EXOSC10, EXOSC3, EXOSC4, EXOSC5, EXOSC6, EXOSC8, EZR, FABP1, FABP5, FADS2, FAH, FAHD1, FAM120A, FAM162A, FAM184A, FAM3C, FAM3D, FARSA, FARSB, FASN, FAU, FBL, FBLL1, FBP1, FCGBP, FDFT1, FDPS, FDXR, FEN1, FGFBP1, FGG, FH, FHL2, FHOD3, FIP1L1, FKBP3, FKBP4, FKBP8, FLII, FLNA, FLNB, FLNC, FLOT1, FLOT2, FLVCR1, FMR1, FN1, FN3K, FNBP1L, FNDC3A, FNTA, FRG1, FSCN1, FTSJ3, FUBP1, FUBP3, FUS, FXYD3, G3BP1, G3BP2, G6PD, GADD45GIP1, GALE, GALK1, GANAB, GAPDH, GAR1, GART, GATAD2A, GATD3, GBE1, GBF1, GCAT, GCDH, GCLC, GCN1, GCSH, GDI2, GEMIN5, GET3, GFER, GFM1, GFPT1, GFUS, GGCT, GGH, GIGYF2, GLA, GLB1, GLG1, GLO1, GLOD4, GLRX3, GLRX5, GLS, GLUL, GLYR1, GMDS, GMPPA, GMPR2, GMPS, GNAS, GNB1, GNB2, GNG12, GNG5, GNL3, GNPDA1, GNPNAT1, GNS, GOLGA2, GOLGA3, GOLGA5, GOLGB1, GOLIM4, GOLPH3, GOPC, GORASP2, GOT1, GOT2, GPA33, GPD1L, GPD2, GPHN, GPI, GPKOW, GPRC5A, GPRIN3, GPX1, GRHPR, GRN, GRPEL1, GRSF1, GSK3A, GSK3B, GSPT1, GSR, GSS, GSTK1, GSTO1, GSTP1, GSTT1, GTF2B, GTF2F1, GTF2I, GTPBP4, GUCA1B, GUK1, H1-0, H1-10, H1-2, H1-3, H1-5, H3-7, H3C1, H3C15, H4C1, HACD2, HACD3, HACL2, HADH, HADHA, HADHB, HARS1, HBS1L, HCFC1, HDGF, HDGFL2, HDHD5, HDLBP, HEATR1, HEATR3, HEXB, HGS, HIBADH, HIBCH, HID1, HIGD1A, HINT1, HINT2, HK1, HK2, HLA-A, HLA-C, HMG20A, HMGA1, HMGA2, HMGB2, HMGB3, HMGCL, HMGCS1, HMGCS2, HMGN1, HMGN2, HMGN4, HMGN5, HMMR, HMOX2, HNRNPA0, HNRNPA1, HNRNPA3, HNRNPAB, HNRNPC, HNRNPD, HNRNPDL, HNRNPF, HNRNPH1, HNRNPH2, HNRNPH3, HNRNPK, HNRNPL, HNRNPM, HNRNPR, HNRNPU, HNRNPUL1, HOOK1, HP1BP3, HPRT1, HSD17B10, HSD17B12, HSD17B4, HSD17B8, HSDL2, HSP90AA1, HSP90AB1, HSP90B1, HSPA1L, HSPA2, HSPA4, HSPA4L, HSPA5, HSPA8, HSPA9, HSPB1, HSPD1, HSPH1, HTATSF1, HTRA2, HUWE1, HYOU1, IARS1, IARS2, IDH1, IDH2, IDH3A, IDH3B, IFT140, IGF2BP2, IGF2BP3, IGF2R, IK, IL9, ILF2, ILF3, IMMT, IMPDH2, INF2, INTS3, IPO4, IPO5, IPO7, IPO9, IQGAP1, IQGAP2, IRF2BP2, ISCU, ISOC1, ITGA2, ITGA3, ITGA6, ITGB1, ITGB4, ITPA, ITPK1, ITPR2, ITPR3, IVD, JAGN1, JPT1, JUP, KANK3, KANK4, KARS1, KATNAL2, KDM3B, KGD4, KHDRBS1, KHSRP, KIAA1217, KIF13B, KIF2A, KIF5B, KLC2, KPNA2, KPNB1, KRAS, KRR1, KRT1, KRT17, KRT18, KRT19, KRT3, KRT5, KRT78, KRT8, KRT82, KRT9, KTN1, L2HGDH, LACTB2, LAD1, LAGE3, LAMP1, LAMTOR1, LAMTOR2, LAMTOR5, LAP3, LARP1, LARP7, LARS1, LARS2, LASP1, LBR, LDHA, LDHB, LEMD3, LETM1, LGALS3, LGALS3BP, LGALS4, LHPP, LIMA1, LIMD1, LIPG, LLGL2, LMNA, LMNB1, LMNB2, LMO7, LONP1, LPCAT1, LPP, LRBA, LRPPRC, LRRC47, LRRC49, LRRC59, LRRFIP1, LRTM3, LSG1, LSM12, LSM2, LSM3, LSM4, LSM5, LSM6, LSM8, LSR, LSS, LTA4H, LUC7L, LXN, LYAR, LYPLA1, LYPLA2, LZTS3, M6PR, MACF1, MACROD1, MACROH2A1, MACROH2A2, MAD1L1, MAK16, MANF, MAP2K2, MAP2K6, MAP4, MAP7, MAPK1, MAPK13, MAPK1IP1L, MAPRE1, MARCKSL1, MARK2, MARS2, MAT2A, MAT2B, MATR3, MAVS, MBOAT7, MCAT, MCCC1, MCCC2, MCM2, MCM3, MCM4, MCM5, MCM6, MCM7, MCTS1, MDH1, MDH2, ME1, ME2, MED1, MED25, MEPCE, MESD, METAP1, METAP2, METTL1, MIA3, MICALL2, MIF, MINK1, MIPEP, MISP, MIX23, MKI67, MLEC, MLXIPL, MMAB, MME, MMGT1, MMUT, MOGS, MORF4L2, MPDU1, MPG, MPHOSPH10, MPI, MPST, MRM3, MRNIP, MRPL1, MRPL11, MRPL12, MRPL13, MRPL14, MRPL15, MRPL16, MRPL17, MRPL19, MRPL2, MRPL20, MRPL21, MRPL22, MRPL23, MRPL24, MRPL27, MRPL3, MRPL33, MRPL35, MRPL39, MRPL4, MRPL40, MRPL43, MRPL44, MRPL45, MRPL46, MRPL47, MRPL48, MRPL49, MRPL50, MRPL51, MRPL53, MRPL54, MRPL57, MRPL9, MRPS11, MRPS14, MRPS16, MRPS18B, MRPS22, MRPS23, MRPS25, MRPS27, MRPS30, MRPS31, MRPS33, MRPS34, MRPS35, MRPS5, MRPS7, MRPS9, MRTO4, MSH2, MSH6, MSI2, MSN, MT-CO2, MT-ND1, MTA2, MTAP, MTCH2, MTDH, MTHFD1, MTHFD1L, MTHFD2, MTOR, MTPAP, MTPN, MTREX, MUC13, MUC5AC, MUC5B, MUC6, MVB12A, MVD, MVP, MYBBP1A, MYCBP, MYG1, MYH14, MYH9, MYL6, MYO15B, MYO18A, MYO1B, MYO1C, MYO1D, MYO1E, MYO5B, MYO5C, MYO7B, MYOF, NAA15, NAA50, NACA, NADK2, NALCN, NAMPT, NANS, NAP1L1, NAP1L4, NAPA, NARS1, NASP, NAT10, NAXE, NBEAL2, NCBP1, NCEH1, NCF2, NCKAP1, NCLN, NCOA5, NCOR1, NCSTN, NDC1, NDRG1, NDRG2, NDUFA10, NDUFA13, NDUFA2, NDUFA3, NDUFA5, NDUFA7, NDUFA9, NDUFAF2, NDUFAF3, NDUFB1, NDUFB10, NDUFB11, NDUFB4, NDUFB5, NDUFB6, NDUFB7, NDUFB8, NDUFB9, NDUFS1, NDUFS2, NDUFS3, NDUFS5, NDUFS6, NDUFS7, NDUFS8, NDUFV1, NDUFV2, NEDD4L, NELFA, NELFE, NFIL3, NFIX, NFS1, NFXL1, NHERF1, NHLRC2, NHP2, NIBAN2, NIFK, NIN, NIP7, NIPSNAP1, NIT2, NLN, NMD3, NMT1, NNT, NOB1, NOC2L, NOC3L, NOC4L, NOL10, NOL6, NOLC1, NONO, NOP10, NOP14, NOP2, NOP56, NOP58, NOP9, NOSIP, NPC2, NPM1, NPM3, NPR1, NQO1, NR2C2AP, NRAS, NSDHL, NSF, NSUN2, NT5E, NTMT1, NTPCR, NUCB1, NUCKS1, NUCLEOLIN, NUDC, NUDCD2, NUDT21, NUDT5, NUDT8, NUFIP2, NUMA1, NUP107, NUP133, NUP153, NUP155, NUP160, NUP205, NUP210, NUP214, NUP35, NUP50, NUP62, NUP88, NUP93, NUP98, OAT, OCIAD1, OCIAD2, OCLN, OGDH, OGT, OLA1, OPA1, OPLAH, OSBP, OSBPL8, OXCT1, OXSM, OXSR1, P4HA1, P4HA2, P4HB, PA2G4, PABPC1, PABPC4, PABPN1, PACSIN2, PAF1, PAFAH1B1, PAFAH1B2, PAFAH1B3, PAICS, PAIP1, PAK1, PAK2, PAM, PAPOLA, PAPSS1, PAPSS2, PARK7, PARN, PARP1, PARP4, PATL1, PAWR, PC, PCBP1, PCCA, PCCB, PCDH1, PCF11, PCK2, PCM1, PCMT1, PCNA, PCNP, PCYT2, PDAP1, PDCD11, PDCD4, PDCD5, PDCD6, PDCD6IP, PDE12, PDE4DIP, PDHA1, PDHB, PDHX, PDIA3, PDIA4, PDIA5, PDIA6, PDLIM1, PDLIM5, PDS5A, PDSS2, PDXDC1, PEBP1, PELP1, PEPD, PES1, PEX14, PFAS, PFDN2, PFKL, PFKM, PFKP, PFN1, PFN2, PGAM1, PGAM5, PGD, PGK1, PGLS, PGM1, PGM2, PGP, PGRMC1, PHB1, PHB2, PHF5A, PHF6, PHGDH, PHLDA1, PHPT1, PICALM, PIGR, PIGT, PIN1, PITPNA, PITPNB, PITRM1, PKM, PKP2, PKP3, PKP4, PLAA, PLBD2, PLCB3, PLCD3, PLEC, PLGRKT, PLIN3, PLIN4, PLOD1, PLOD3, PLP2, PLPBP, PLRG1, PLS1, PLS3, PLXNB2, PM20D2, PML, PMM2, PMPCA, PMPCB, PMVK, PNKP, PNN, PNO1, PNP, PNPLA6, PNPO, PNPT1, POLDIP2, POLDIP3, POLN, POLR1A, POLR1C, POLR2A, POLR2B, POLR2C, POLRMT, PON2, POP1, POP4, POP7, POR, PPA1, PPA2, PPAT, PPHLN1, PPIA, PPIB, PPID, PPIF, PPIG, PPIH, PPIL1, PPIP5K2, PPM1G, PPME1, PPP1CA, PPP1CB, PPP1CC, PPP1R10, PPP1R12A, PPP1R14B, PPP1R1B, PPP1R8, PPP2CA, PPP2R1A, PPP4R3A, PPP5C, PPP6C, PPP6R3, PPT1, PPWD1, PQBP1, PRCC, PRDX1, PRDX2, PRDX3, PRDX4, PRDX5, PRDX6, PREB, PREP, PRKAR1A, PRKAR2A, PRKCSH, PRKDC, PRKRA, PRMT5, PRORP, PRPF19, PRPF3, PRPF31, PRPF4, PRPF40A, PRPF6, PRPF8, PRPSAP2, PRR15L, PRRC1, PRRC2C, PSAP, PSAT1, PSIP1, PSMA1, PSMA2, PSMA3, PSMA4, PSMA5, PSMA6, PSMB1, PSMB3, PSMB4, PSMB5, PSMB6, PSMB7, PSMC1, PSMC2, PSMC3, PSMC4, PSMC5, PSMC6, PSMD1, PSMD11, PSMD12, PSMD13, PSMD14, PSMD2, PSMD4, PSMD5, PSMD6, PSMD7, PSMD9, PSME1, PSME2, PSME3, PSMF1, PSMG1, PSPC1, PTBP1, PTBP3, PTCD3, PTGES2, PTGES3, PTGFRN, PTMA, PTMS, PTPN1, PTPN11, PTPN23, PTPRB, PTRH1, PTRH2, PUF60, PUM1, PURB, PUS1, PUS7, PXN, PYCR1, PYCR2, PYCR3, PYGB, PYM1, QDPR, QPRT, QTRT1, RAB10, RAB14, RAB1A, RAB21, RAB2A, RAB35, RAB5A, RAB5B, RAB5C, RAB6A, RAB7A, RAB8A, RAC3, RACK1, RAD23B, RADX, RAE1, RALA, RALB, RALY, RAN, RANBP1, RANBP2, RANBP3, RANGAP1, RAP1GDS1, RARS1, RAVER1, RBBP4, RBBP7, RBM10, RBM12, RBM14, RBM15, RBM19, RBM25, RBM26, RBM27, RBM28, RBM3, RBM39, RBM42, RBM47, RBM8A, RBX1, RCC1, RCC2, RCN1, RCN2, RCOR1, RDH11, RDH13, RDH14, REEP4, REEP5, REPS1, RETREG3, RFC1, RFC2, RFC4, RFX1, RHOC, RHOG, RHOT2, RIDA, RIF1, RMDN3, RNF126, RNF20, RNF213, RNH1, RNMT, RNPEP, RNPS1, ROCK2, RPA1, RPA2, RPAP3, RPIA, RPL10, RPL10A, RPL11, RPL12, RPL13, RPL14, RPL15, RPL18, RPL18A, RPL19, RPL21, RPL22, RPL22L1, RPL23, RPL23A, RPL24, RPL27, RPL27A, RPL28, RPL29, RPL3, RPL30, RPL31, RPL32, RPL34, RPL35, RPL35A, RPL36, RPL36AL, RPL38, RPL4, RPL5, RPL6, RPL7, RPL7A, RPL8, RPL9, RPLP1, RPLP2, RPN1, RPN2, RPRD1B, RPS10, RPS11, RPS12, RPS13, RPS14, RPS15, RPS15A, RPS16, RPS17, RPS18, RPS19, RPS19BP1, RPS2, RPS20, RPS21, RPS23, RPS24, RPS25, RPS27, RPS27L, RPS28, RPS29, RPS3, RPS3A, RPS4X, RPS5, RPS6, RPS6KA1, RPS7, RPS8, RPS9, RPSA, RRAS2, RRBP1, RREB1, RRM1, RRM2, RRP1, RRP12, RRP15, RRP1B, RRP9, RRS1, RSL1D1, RSRC2, RTCB, RTN3, RTN4, RTRAF, RTTN, RUFY1, RUVBL1, RUVBL2, RYR2, S100A11, S100A14, S100A16, S100A6, S100P, SACK1H, SACM1L, SAE1, SAFB, SAFB2, SAMD1, SAMHD1, SAMM50, SAP18, SAP30BP, SARNP, SARS2, SART1, SART3, SCAF4, SCAMP1, SCAMP2, SCAMP3, SCARB1, SCARB2, SCFD1, SCO1, SCO2, SCP2, SCRIB, SCRN1, SDF2L1, SDHA, SDHB, SEC13, SEC16A, SEC22B, SEC23A, SEC23IP, SEC24B, SEC24C, SEC24D, SEC31A, SEC61B, SEC61G, SELENBP1, SELENOI, SENP3, SEPHS2, SERBP1, SERPINA5, SERPINB1, SERPINB5, SERPINB6, SERPINH1, SETD3, SF1, SF3A1, SF3A2, SF3A3, SF3B1, SF3B2, SF3B3, SF3B4, SF3B5, SFN, SFPQ, SFXN1, SFXN3, SGPL1, SGTA, SH3BGRL, SH3BGRL3, SH3GLB2, SH3TC1, SHMT1, SHMT2, SIAE, SIGIRR, SIRT7, SLC12A2, SLC16A1, SLC16A3, SLC1A5, SLC25A1, SLC25A11, SLC25A13, SLC25A22, SLC25A24, SLC25A3, SLC25A5, SLC25A6, SLC27A2, SLC27A4, SLC2A1, SLC30A1, SLC38A2, SLC39A14, SLC3A2, SLC44A1, SLC4A2, SLC7A5, SLIRP, SLK, SLTM, SLU7, SMAP2, SMARCA2, SMARCA4, SMARCA5, SMARCB1, SMARCC1, SMARCC2, SMARCE1, SMC1A, SMC2, SMC3, SMC4, SMG5, SMIM20, SMNDC1, SMS, SMU1, SNAP23, SNAPIN, SND1, SNRNP200, SNRNP40, SNRNP70, SNRPA, SNRPA1, SNRPB2, SNRPC, SNRPD1, SNRPD2, SNRPD3, SNRPE, SNRPF, SNU13, SNW1, SNX1, SNX2, SNX3, SNX6, SOD1, SOD3, SON, SORBS2, SORD, SOX9, SPAG7, SPAG9, SPATS2L, SPCS2, SPINT2, SPR, SPTA1, SPTAN1, SPTBN1, SPTLC2, SPTY2D1, SQOR, SQSTM1, SRC, SREK1, SRI, SRM, SRP14, SRP19, SRP54, SRP68, SRP72, SRP9, SRPK1, SRPRA, SRPRB, SRRM1, SRRM2, SRRT, SRSF1, SRSF11, SRSF2, SRSF3, SRSF4, SRSF5, SRSF6, SRSF7, SRSF9, SS18, SSB, SSBP1, SSR3, SSR4, SSRP1, SSU72, ST14, STARD10, STAT1, STAT6, STAU1, STIP1, STK39, STMN1, STMN2, STOML2, STRAP, STRBP, STT3B, STUB1, STX12, STX4, STX5, STX7, STXBP2, STXBP3, SUB1, SUCLA2, SUCLG1, SUCLG2, SUGP2, SUGT1, SULT1C2, SUMF2, SUN1, SUPT16H, SUPT5H, SUPT6H, SUPV3L1, SURF4, SURF6, SVIP, SYAP1, SYMPK, SYNCRIP, SYNGR2, TACC2, TACO1, TAF10, TAF15, TAF6, TAGLN2, TALDO1, TAOK2, TAP1, TAPBP, TARS1, TARS2, TBC1D9, TBCB, TBL2, TCEA1, TCERG1, TCOF1, TCP1, TECR, TERF2, TES, TEX264, TF, TFAM, TFF1, TFF3, TFG, TFRC, THEM6, THOC2, THOC5, THOP1, THRAP3, THUMPD1, THYN1, TIA1, TIAL1, TIMCC, TIMM10, TIMM13, TIMM44, TIMM50, TIMM8A, TIMM8B, TJP1, TJP2, TJP3, TKT, TLE3, TLN1, TMCO1, TMED10, TMED4, TMED9, TMEM109, TMEM115, TMEM205, TMEM209, TMEM214, TMEM238, TMEM41B, TMEM43, TMOD3, TMPO, TMSB10, TMSB4X, TMX1, TMX2, TNS4, TOLLIP, TOM1, TOMM20, TOMM22, TOMM34, TOMM40, TOMM6, TOMM70, TOP1, TOP2A, TOP2B, TOR1AIP1, TOR1AIP2, TOX4, TP53BP1, TP53I11, TPD52, TPD52L2, TPI1, TPM1, TPM3, TPM4, TPP2, TPR, TPT1, TRA2B, TRABD, TRAP1, TRIM16, TRIM2, TRIM23, TRIM25, TRIM28, TRIM36, TRIM51, TRIP12, TRIR, TRMT10C, TRMT112, TRMT61A, TSC22D1, TSFM, TSLIG3A, TSLIG3B, TSN, TSPAN3, TSPAN8, TST, TTC4, TTLL12, TTN, TUBA1B, TUBA4A, TUBB, TUBB1, TUBB8, TUFM, TWF1, TXN, TXN2, TXNDC12, TXNDC17, TXNDC5, TXNL1, TXNRD1, TXNRD2, U2AF1, U2AF2, U2SURP, UBA1, UBA5, UBAP2, UBAP2L, UBE2I, UBE2M, UBE2O, UBE2V1, UBQLN1, UBQLN4, UBR4, UBR5, UBTF, UBXN1, UBXN4, UFD1, UFL1, UGDH, UGGT1, UGP2, UHRF1, UNC45A, UPF1, UQCC2, UQCRB, UQCRC1, UQCRC2, UROD, USO1, USP10, USP14, USP39, USP5, UTP11, UTP18, UTP20, UTP6, UTS2, VAC14, VAMP3, VAPA, VAPB, VARS1, VASP, VAT1, VCL, VCP, VDAC1, VDAC2, VDAC3, VIL1, VIT, VPS26A, VPS29, VPS35, VPS4A, VRK1, VTA1, WARS1, WASF2, WASL, WBP11, WDR1, WDR12, WDR18, WDR33, WDR36, WDR43, WDR46, WDR5, WDR74, WFS1, WIZ, WNK1, WRAP73, WTAP, XPNPEP1, XPO7, XRCC1, XRCC5, XRCC6, XRN2, YAP1, YARS1, YBX1, YBX3, YIF1A, YIPF2, YIPF3, YIPF5, YLPM1, YME1L1, YWHAB, YWHAE, YWHAG, YWHAH, YWHAQ, YWHAZ, ZBTB7A, ZC3H11A, ZC3H14, ZC3H15, ZC3H18, ZC3H4, ZC3HAV1, ZC3HAV1L, ZCCHC8, ZDHHC20, ZFR, ZMPSTE24, ZNF207, ZNF326, ZNF33B, ZNF512, ZNF622, ZNF638, ZNFX1, ZRANB2, ZW10, ZWILCH, ZYX
Column: mmc4.xlsx-proteinGroups-Unnamed_6; mmc4.xlsx-Analysis-Gene_names

Paper: PMC12163493
